Source: Rummagene, which extracts columns of genes from supplementary tables. Genes are given as human symbols even where the study used another organism, and not in the table's order.

Genes (6): NSUN2, NSUN3, NSUN4, NSUN5, NSUN6, NSUN7
Column: biomedicines-13-02951.nxml-Table_1-NSUN_Family

Paper: PMC12731187
